Source: Rummagene, which extracts columns of genes from supplementary tables. Genes are given as human symbols even where the study used another organism, and not in the table's order.

Genes (1249): DCAF16 IARS1 WHAMM FGFR2 TBCEL UNC50 RSRP1 TACC2 TMEM120A USP34 SGTA ABHD18 HSPA4L GPC1 DCAF4 AKAP8 VPS8 TSPAN2 KMT2B NECTIN3 LIG1 ZNF285 KRIT1 CASP2 AKR1C2 TXNDC11 ADGRB2 RTN4 CEP112 MPP3 ATP5PB PTPN13 CLCN2 MED31 STOX2 BAZ2A ERC2 CDC25C SLC4A5 SBF2 PTCD2 ZNF638 ACTN4 HNRNPR PTBP2 MRPL48 MTMR1 SLAIN1 FAS CHPT1 VAV2 PHLDB1 CSDE1 CCDC24 HNRNPA1 GRAMD1B ACIN1 SAXO6 CLTA ARFIP2 DPF2 NDUFA10 RBM10 CASP3 SMARCE1 SGCE MZF1 CCDC112 TRAPPC11 EIF2D SLF2 KIF1B PNKP FNTA DDX55 DPY19L4 MAP7D1 ARHGEF10L CMC2 FAR1 RBSN CNNM3 CCDC90B RALGAPA2 SENP7 LMAN2L HNRNPM GOSR2 IGDCC4 CENPI PARD6B CSTF2 ELAC2 KAT8 ATP2B1 POMGNT2 GIT1 SHQ1 CKLF KAT6B EMILIN1 DDB2 TYMS YME1L1 MED24 NUP160 PLEKHA8 PTPRE TASOR2 MVD TPD52 NFASC ATAD3B AFDN IPO8 MARS1 MBD5 VPS26A FIG4 VAPB MLLT1 ARHGEF40 DOT1L R3HDM2 CPNE1 ZC3H15 TNK2 DCX MICU2 UBXN2B EEF1G APOO FAM13C PLD3 GPD1L NMD3 NME4 ZNF329 BTAF1 MRPL10 RB1CC1 NPTN TBC1D2B MICOS10 E4F1 ARHGEF17 CHD9 SLC4A7 TNRC6A ATP1B3 RPGRIP1L IDH3B GUCY1A1 IMPA2 PIKFYVE CCDC91 RBIS TBC1D1 EEF2K MRPL18 NBPF15 ZNF714 ACAP3 AGPAT5 NDC1 TRAPPC10 STRN4 AGTPBP1 CNOT6L FMNL3 PSMD5 SCMH1 NOP58 CHRNA5 PACSIN2 GTF2I CAMK2B ZC3H13 ANXA7 EPB41L3 SRGAP3 MARCHF8 FGD4 ST3GAL4 ZNF160 VPS36 PICK1 CHORDC1 CARS1 MARCHF6 GTF2H3 ADCYAP1R1 EVI5L RBM26 CSNK2A1 REEP4 BCAR1 DIS3 EIF4E FEZ2 RAD51D CACNA2D1 BRCC3 LARS1 KLC1 FAHD2B LARP7 DCLK1 TCF7L2 KRR1 MDFIC DMXL1 TMX3 KIF2A BLOC1S6 EIF3E UBE2J2 ACADVL APC MFN1 AGAP3 NRBP1 ZFX SDK2 TPM1 SLC4A1AP PALLD SLC8A1 APP ZMYM6 GRB10 MADD GMFB LHX2 SLC35A5 TBC1D9B TATDN1 CYB5R1 SLC30A4 PLEKHA6 BROX CNOT7 CPLANE1 FMC1 CECR2 EIF2A MAGI1 EIF4A2 ARHGAP39 UBA2 CENPE PIP4P1 TMTC3 GMPPA NIPBL BUD23 UNC13A SSBP1 ATE1 MAU2 FBXW11 MTRF1L SYNRG BCS1L SACS ZDHHC13 PLEKHG4B IMMP1L SLC25A14 LIMS1 ACTR2 OSBP UBA5 GOLIM4 TFDP1 PER3 SLC39A13 SEPTIN10 PPP4C DBN1 GTF2A2 ZUP1 CMTR1 QARS1 NDFIP2 LUC7L3 NOTCH2 AP3D1 CRBN CCM2 SYNE2 PLD2 CDCA3 LDLRAD3 ATP2B4 RIF1 SMARCC2 SEL1L KDM2B FDPS NUB1 ST7 CHIC1 FAAH2 CHUK PPP2R5C EPS8L2 FADS3 CLASP1 ENTPD6 PBRM1 DMTN EBPL KMT2E SNAPC5 SEC31A CEP57 NFYA CDH12 CIBAR1 ARHGAP17 UBN2 AGPS TMEM38B TXNRD1 ENTPD4 MPZL1 OAZ1 SLK KCTD17 ATXN7 IDH1 MAP4 GMPR2 ATP5PO ZFP1 RPS6KB2 NRXN2 SIRT6 FAM120B HNRNPA3 CEP290 TWF1 DOCK9 ATXN2 ZNF639 CENPK SORBS2 PCBP4 NCAM1 NARF SLC22A15 RRAGB RPL21 TLN1 C9orf85 RPS6KL1 CDC5L PWWP3A AASDH FDXR POLDIP2 MRPL55 KMT5B SPOP RFC4 AP2B1 ST18 CNOT1 WDR48 RHOT2 HMGN3 UTY NCOR1 CALM2 ADGRL1 ESYT2 PKP4 ZNF415 ARFGAP2 CCNL1 SGF29 DENND10 XPO6 CTNND1 RWDD1 USB1 EEF1AKMT1 UBAP2 FOXP4 PMS1 ECSIT SAP30 GOLGA8B PDXK PCM1 MRE11 APIP SUCO BPTF USP33 PABPC1 AKTIP CARD8 NADK2 TNRC6C MYO19 RPAIN FSD1L RAB9A IQSEC2 WDR27 FADS1 INTS8 HSPA9 DBF4 XPOT CDC7 ZNF518A KCTD5 PAXX PIGX AP2A1 HDAC4 CIZ1 PTPRN NUMB ACVR1B TPMT ZMPSTE24 ZFYVE27 DPH1 BMP7 DST TRAF3 ANKRD12 EIF4G1 PINX1 ZNF532 RAB4A LRRC27 RBM3 ECD ACTR10 CUL4B LSM14B ZNG1B NT5C2 COMMD7 IFT20 ICE1 CHD2 ZNF513 USP15 MAPK15 AKR1C1 EXOC7 COL4A6 HNRNPDL MACROD2 SUPT16H PTPRK SLC37A4 ARPP19 TMEM126B KIAA0753 UBE2K FERMT2 DTNB IRF7 AKAP8L WDR17 FBXO7 MAPK10 ZNF28 SAR1A CC2D1B CCDC66 MYRIP IFI27L1 RSRC2 GDPD5 DBT MRPL32 KNOP1 SBF1 DOC2A XRN2 USP28 NBEAL1 NUDT7 TCERG1L RPN2 DHRS2 MMS19 RBM7 EXOSC1 KCTD13 SMAD2 SCG3 WRAP73 OSBPL11 SLC16A9 RECK PRDM2 BCLAF3 CERT1 GULP1 CDK17 ZMYND8 MEF2A DZIP1 TBC1D22A WNK1 KANSL3 SMYD2 IDI1 CEP20 AP3S1 MYCBP2 ENSA LRCH3 SKA2 EWSR1 BABAM1 FOCAD CDC42BPA FNBP1 SMC4 TRABD CEP85L CALD1 PRRC2B BLOC1S2 UBE2V1 R3HDM1 TPM3 ATF2 FBXO25 ERGIC3 MFN2 CEP95 POP5 BTG3 EPB41L1 FAM135A LRRC3B FLOT2 SUPT20H DDX51 PHTF1 ATM NECTIN2 TCAIM GLMP MDM2 FPGS ZFPL1 SHC3 RAB3GAP1 SMIM7 DGAT1 ZFP62 FYN EPB41 ATP11C MLLT10 YTHDF1 ITGB3BP MACF1 HMGCR MDGA2 SHC1 CCDC30 GRIK5 GSE1 EHBP1L1 ZNF554 ZNF74 AIFM1 EOLA2 DIP2C GPCPD1 FAXC SRCAP SMO PIANP GGT7 ABCD3 PHF21A RAB11FIP2 CES2 GNB1 CELF4 WDR7 N4BP2L2 SYNGAP1 TRDMT1 SFXN3 PAAF1 CD46 CCDC50 CLASP2 SYT7 DENND5A MSMO1 PLCH2 TOM1L2 TOX2 PXK CEP350 MRPS11 CRACD PPP6C DENND4C EVL NSUN2 CDC16 GNE CELF1 DNAH2 HM13 DNAI7 PMM1 GATAD2A CLIP2 BIN1 MAPKBP1 ATG13 PTPRF CAND1 CHCHD5 NUPR1 HECW1 FAT1 PRELID2 RAD51C C2orf76 PCLO TBCD SLC4A10 PPP1R37 FLNB DYM TVP23B UQCC1 TMEM267 YBX1 TRMU G2E3 PIK3C2A NPY SYNE1 CCDC183 MBD2 GRIN1 KIFC2 APBB2 AAMDC PREPL AGRN NUBP2 PIGB CCDC148 ZWILCH MPPE1 PIP4K2B METTL22 TUT7 ARMCX5-GPRASP2 APBB1 EXTL2 NCOA3 PRODH PACS2 CYRIB NAV2 MYSM1 BACC1 CCDC34 PUM2 RETREG3 NGLY1 XPA CEMIP2 ABI2 ARID3B ZFYVE21 FMN2 ZNF418 NMT2 FXYD7 TUBD1 NUDC CEP63 CAMTA1 BAX UBE3A RMP64 FAM149B1 EML1 COPS3 DECR2 ADCK1 STPG1 MFSD1 DMPK MTRR PGAP1 TCP1 TSPAN18 DAZAP1 NDUFV1 PAQR3 AMD1 MORF4L2 PANK3 LRRC58 MEF2B PRPF31 FCHO2 XPO1 CAMKK1 BRD10 ERBB2 VPS4B UEVLD BDP1 CADPS TMEM181 NDRG2 GFM1 GRM3 SNRPA1 CASC3 GAS6 CELSR2 SYMPK MTMR14 DTL FHIT FBXO10 GUCY1B1 CCDC136 METTL5 ICA1L GORASP2 C2CD3 CTNNA2 ANK3 NPR3 PBX1 SNRPN COQ5 ZNF91 GPATCH2L KIF21A PPP2R3C NCAPG2 PAPOLA POMT1 TCF25 DIP2B PEX1 ACAP2 RABGGTB DDX21 GTF2IRD1 LRRFIP1 SPATA13 INTS14 TPM4 ARHGEF28 EED SLU7 TRIM2 ANKS6 AQR HNRNPU HDAC10 SAMHD1 NAA16 SPAG7 RPE BRD8 ENY2 TAF6 PPP6R2 YIPF4 RIMKLB UPF3A RYK EDIL3 DERA PIH1D1 RO60 KIF3A N4BP2 VPS26C KCNAB2 FBRSL1 WASHC4 IFT172 TARBP1 PTGES3L-AARSD1 YY1AP1 ODF2 ELAPOR2 HUS1 NUP98 PDCD6IP MANBAL THUMPD2 USP16 ITSN2 EPHA7 EAF1 C2CD5 FMNL1 STK38 GYG2 CSGALNACT2 TMEM68 SENP6 MICAL3 TIA1 RBPJ ENAH ETAA1 ARHGEF12 LRRCC1 TGFBR1 GAK NUBPL COPG1 ARF1 UMPS TM9SF2 ORC4 TMEM126A PPA2 ZNF420 VAV3 ECPAS ILKAP HAGH PDE2A XPO7 MYL6B MRPS7 WIPI2 CUL9 ZDHHC11B ATP6V0B GXYLT2 ZNF449 AGAP2 IP6K1 FLVCR1 TAF6L CKAP5 AMZ2 FADS2 ZNF429 EPN1 IGSF9 MAP2K1 TSC2 KREMEN2 TM7SF3 HPS5 TMEM131 UCKL1 APOLD1 RABEP1 COP1 POLR3E DLD SAFB HIP1R LEMD2 DLG4 RAB1A PRKAB2 MTHFSD NECAP2 NAE1 LRRFIP2 TMX2 DCTN1 RAPGEF3 NPEPPS ATXN3 ARHGEF4 STAU1 ZFP28 BIRC2 KDM4B ZNF410 PTPRZ1 CPAMD8 PACRGL KIAA0513 ZFYVE16 VRK3 OBSL1 CEP83 CRYZL1 ZNF559-ZNF177 FAM149A GDAP1 TSPAN3 DAB1 FSIP2 TSPAN11 WDFY2 NCKAP5 FZD3 SMG1 LDLRAD4 ASXL1 VTI1B CNTRL CSNK2A2 PDZD4 TRPM7 SRM AARSD1 EXD3 TMCO1 MANBA CD55 PHIP ITPRID2 SLC15A2 ZNF124 FMNL2 IMPACT USP7 YBX3 EMID1 OSBPL9 PHF2 USP5 PPFIA3 ZNF302 PICALM KLC4 SNAP91 HSD11B1L ZNF608 BCL9L ATP7A RANBP3 SIRAL1 FKBP1B PLEKHG5 CHD8 CELF2 NUP62 ERAL1 DCP2 GRIP1 XRRA1 ZNF616 DNAJB2 DTYMK PRKX FASN PATL1 ZYG11B CBX5 ACP1 STK40 PLXNB3 SLC44A2 CCDC82 CAST MTMR6 LTBP4 CHKA MASP1 MTSS2 PDXDC1 HTRA2 COPS7B CHRNA7 MAN2A2 GRINA RPS6KA2 ERCC1 TEAD3 PRMT5 KIF15 ELOVL2 TSG101 FAM91A1 LRRC40 TIMM44 IFT122 WSB1 NOAZFP VPS13B PTK2 DNM1 DCAF17 CAPN2 WASHC2C MTIF3 SOCS7 AP5S1 RAPGEF1 COX4I1 BID GOLGA4 FRYL BMP1 CHD3 POLL DCTN3 IFT38 PSIP1 SPIN1 FAM171A1 BICDL1 GPHN ARRB1 CHD6 BRD3 ODF2L IFNAR2 NDUFS2 SLC25A40 ABLIM3 TMEM106C SMAD5 SNX21 SRC SEPTIN4 CLCN6 GAB2 POLR1C PPP2CB WDR44 ERCC8 DOP1B MATCAP1 PTBP3 STAG2 EZH2 TMEM14B FBXO22 ABHD12 BRIX1 LGMN E2F7 ITSN1 SLX4IP KAT6A TM9SF4 CACNA1B TMEM165 DENND1A EHBP1 PSAT1 CDKN1A LARP4B EIF3I BRD1 DIP2A SAT2 RBM47 NOL4 ZNF875 TMEM132A RBMX ZC3H14 ASPH ERC1 CNIH3 VMP1 SSR1 LMO7 EXOSC10 OTUD3 STT3B MACROH2A1 ZNF316 CLTB RBM14-RBM4 ANKRD26 PRPF39 RAP1GAP ASAH1 RAB18 MAEA FLII PRKCG SLC6A7 ZNF274 MCTP1 CENPU FBXO8 ORC1 AGO2 ARFIP1 DGUOK HDAC3 SMPDL3A YPEL5 FKBP14 PTMS TRAPPC4 JAKMIP2 CTNNB1 PTPRU GRAMD4 ZNF566 MZT2A KIF27 USP10 PDCD4 OSBPL6 IKZF4 DGKI MAMDC4 PDE4DIP KDM8 PPP2R2D GABBR1 SORBS1 PSMD11 GLCE FAT3 PPFIA4 HAUS1 PCYT2 LPAR2 SHF NPM1 IST1 ZNF140 ANKHD1 TK2 PSMD13 TCHP CERS5 ASAP2 UROS RACK1 NRSN2 EDRF1 LRRN1 STAU2 FANCA ZNF428 UBE2V2 PTS BRSK2 IL6ST POM121 GANC SNAP23 ELMO2 DDAH2 PSME2 MINK1 CCDC138 MARK3 FAAP20 TBC1D15 EIF4G3 ARL1 PAICS RTN3 AP1G1 VPS37B LNPK BAG6 MYH10 CCNI THAP6 HDAC7 TRIM35 AADAT NUMA1 MINDY2 MLX PSD2 FBXO16 TRIM36 CYFIP1 ATXN2L DLG2 CCZ1B TNPO1 PLGRKT CMTM3 NIPA2 LRRC1 NRG3 TTC14 PC RBFOX3 OCIAD1 AP1B1 WDR35 ADGRL2 CSE1L PAK3 DOCK7 GTF3A CNPY3 TMEM266 MIS12 PKM RANBP2 TSR3 SMAP1 STX2 PDLIM7 CAPN15 MARK4 NCOA6 COQ6 KDM1A PPFIBP1 PAQR6 CCDC14 RNF13 MTSS1 PDE10A CAD ASB8 MEAF6 RMND1 LIMCH1 PIP5K1C DROSHA ERI2 ASGR1 DLG3 WDR37 SVIL CACHD1 KIF21B PRRC2C RALGDS ZNF254
Column: 41467_2023_38273_MOESM4_ESM.xlsx-Differentially_spliced_genes-geneSymbol
Caption: Focusing on neurodevelopmental disorders, we cross-referenced this list of alternatively spliced, PTBP**2**  Supplementary Data 2

Genes (330): NGLY1 PXK BRCC3 CPLANE1 PHF21A FDPS ATXN7 LEMD2 AGTPBP1 GNE KDM4B KCNAB2 GTF2I NUP62 FAM149B1 GFM1 PBX1 BLOC1S6 AP1G1 MACF1 CACNA1B KAT6B DCTN1 TRAF3 CD55 CD46 TCF7L2 SBF1 ORC4 SMO MACROH2A1 DLD DPH1 DBT KMT2B WDR35 TBCD NPM1 UROS IDH1 VAPB RBM10 MEF2A SYNE1 SYNE2 MDM2 HNRNPDL EIF4E IRF7 ERCC8 NADK2 C2CD3 TGFBR1 TMTC3 MRE11 NIPBL HNRNPU RANBP2 MFN2 BRSK2 MARCHF6 LARS1 MARS1 PGAP1 PIKFYVE CHD2 PTS RBSN SNRPN RNF13 AIFM1 ERAL1 TPMT FSIP2 CHUK LARP7 KRIT1 TMEM38B CEP290 MTMR14 USB1 COQ6 FBXW11 DOCK7 MSMO1 CRBN TRMU COX4I1 IFT172 DNM1 PDE2A ANKRD26 RAD51D RBPJ OBSL1 RPL21 DCX ANK3 CAD PICALM ZNF513 SLC39A13 TRPM7 SBF2 NOTCH2 KCTD17 AGPS EED HSPA9 ASAH1 AP3D1 TNK2 CHD8 FAR1 EPB41 CDKN1A ERC1 AGRN SMARCC2 MBD5 ACADVL HPS5 MANBA FANCA CPAMD8 PIK3C2A APC TMCO1 TK2 XPO1 PC BUD23 DGAT1 GRIP1 ORC1 TRAPPC4 GPHN PBRM1 EIF4G1 IARS1 DAB1 BDP1 CNOT1 QARS1 FGD4 DNAJB2 ANKS6 UBE3A CEP83 PEX1 RMP64 KDM1A POMGNT2 GPD1L FAS PICK1 PCLO POMT1 CTNNB1 BPTF ARF1 TIA1 CIZ1 FMN2 EPB41L1 DPF2 EWSR1 STAG2 NDUFS2 GNB1 TPM1 HNRNPA1 HTRA2 IQSEC2 ASPH FLVCR1 IFT122 CCDC50 VPS13B ABHD12 CCM2 RAB18 CALM2 ERBB2 MAP2K1 RAB3GAP1 CIBAR1 KIF1B NUP160 KAT8 CARS1 SMARCE1 FLII STT3B UMPS AGO2 ELMO2 TMEM126B PLEKHG5 MRPS7 METTL5 YME1L1 RPGRIP1L GTF2IRD1 CLCN6 FKBP14 NUBPL SYNGAP1 DDB2 TRIM2 KIF21A NSUN2 GRIN1 HDAC4 WDR48 DGUOK PALLD FHIT CEP63 WASHC4 CLIP2 ATM SRGAP3 RMND1 MLX MTRR DYM USP7 MLLT10 APP FIG4 TSC2 EPS8L2 CTNND1 PMS1 NDUFA10 BMP1 XPA COL4A6 IDH3B DST FLNB CEP57 FDXR SSBP1 CAMK2B BIN1 KAT6A CLCN2 SRC SGCE MVD PER3 EMILIN1 CENPE RAD51C NDUFV1 GUCY1A1 LMAN2L PNKP KMT2E EZH2 CELF2 PRPF31 KIF15 DMPK CAST PCM1 GMPPA CHRNA7 PTPRF ATXN2 GDAP1 SAMHD1 PREPL TMEM165 ZMPSTE24 PDE10A YY1AP1 LTBP4 SRCAP UNC13A MASP1 CACNA2D1 NUMA1 TPM4 PLD3 BCS1L MAPK10 EML1 VPS4B TRAPPC11 FGFR2 SIRT6 TPM3 ERCC1 DLG3 WNK1 PRKCG ATP7A PIP5K1C ASXL1 SMAD2 MAPKBP1 PAK3 SLC37A4 FBXO7 TMEM126A AP1B1 NT5C2 CUL4B KIAA0753 MADD ACTN4 POLR1C ATXN3 UBA5 NIPA2 AKR1C2 CNPY3 GOSR2 PSAT1 IFNAR2 ELAC2 SACS DCAF17 MYSM1 PHIP ZC3H14 CAMTA1
Column: 41467_2023_38273_MOESM4_ESM.xlsx-Differentially_spliced_genes-Orphanet
Caption: Focusing on neurodevelopmental disorders, we cross-referenced this list of alternatively spliced, PTBP**2**  Supplementary Data 2

Genes (5): CAMK2B POLR1C CENPE PLEKHG5 SYNGAP1
Column: 41467_2023_38273_MOESM5_ESM.xlsx-A3SS-genelabels
Caption: darkly shaded element. (Bottom) Volcano plot for each alternative splicing type. See Supplementary Data **3**  Supplementary Data 3

Genes (14): SLC37A4 ATXN2 BIN1 ATM MVD PDE10A PNPLA3 HNRNPA1 KIF15 MDM2 RPL21 FGD4 CDKN1A PC
Column: 41467_2023_38273_MOESM5_ESM.xlsx-MXE-genelabels
Caption: darkly shaded element. (Bottom) Volcano plot for each alternative splicing type. See Supplementary Data **3**  Supplementary Data 3

Genes (5): DNAJB2 CLCN6 ERCC8 RBM10 NPM1
Column: 41467_2023_38273_MOESM5_ESM.xlsx-RI-genelabels
Caption: darkly shaded element. (Bottom) Volcano plot for each alternative splicing type. See Supplementary Data **3**  Supplementary Data 3

Genes (57): CEP83 FGD4 SLC37A4 KRIT1 MADD DLG4 EPS8L2 USB1 CIBAR1 CAMTA1 FLVCR1 BIN1 MVD ZMPSTE24 EML1 STAG2 AKR1C2 GRIN1 EPB41 FSIP2 VPS13B ERCC1 MSMO1 ORC1 TRAPPC11 IQSEC2 MRE11 SMO FMN2 PHIP PC MDM2 MLLT10 UMPS DYM KIF15 PRKCG CHD2 LARP7 CHUK UNC13A CAMK2B GRIP1 TIA1 COL4A6 SLC39A13 DNAJB2 SYNE2 PMS1 FHIT RPGRIP1L SYNGAP1 SACS ATXN2 FANCA TMTC3 MEF2A
Column: 41467_2023_38273_MOESM5_ESM.xlsx-SE-genelabels
Caption: darkly shaded element. (Bottom) Volcano plot for each alternative splicing type. See Supplementary Data **3**  Supplementary Data 3

Paper: PMC10164156
